Paper: PMC11268777
Gene lists read by software from the paper's tables and supplementary files (Rummagene). Names were converted to human gene symbols, whatever the organism studied; row order is not kept.

Column: jir-17-4765.nxml-Table_1-Gene
Genes (5): IFIT3, DDX60, OAS2, TAP2, UBE2L6
